Gene lists read by software from the paper's tables and supplementary files (Rummagene). Names were converted to human gene symbols, whatever the organism studied; row order is not kept.

Genes (11): CYP51A1 DHCR7 EBP FDFT1 LBR LSS MSMO1 NSDHL SC5D SQLE TM7SF2
Column: main.nxml-Table_1-Name

Paper: PMC11321324
